Gene lists read by software from the paper's tables and supplementary files (Rummagene). Names were converted to human gene symbols, whatever the organism studied; row order is not kept.

Genes (31): BMERB1, BCAS1, RDX, KCNN4, CDKN1A, AQP3, CDC50A, ASCL1, BST2, S100P, L1CAM, TENT5A, BASP1, TMED3, TIMP2, CSRP1, ACKR3, MAOB, DUSP4, CREG2, HOMER3, TFPI, LIN7A, NENF, FAT1, GLRA3, MYO1B, ABCG2, ANXA1, IER3, ID3
Column: 12885_2016_2071_MOESM4_ESM.xlsx-Sheet1-Unnamed_24

Genes (32): CST6, BAIAP2L1, TACSTD2, RGS5, ABCG2, UXS1, ID3, CCL2, GSN, HLA-G, EPHX1, PRNP, MRPL14, RBM47, TNFAIP2, TGM2, CLU, CTSH, TGFBI, CYP1B1, TFPI2, AKR1C3, ID2, RAMP1, ABCC3, NDUFB2, COXFA4L3, HLA-B, HFE, PRSS36, CTSD, HLA-C
Column: 12885_2016_2071_MOESM3_ESM.xlsx-Sheet1-Unnamed_24

Paper: PMC4722663
